Paper: PMC6556267
Source: Rummagene, which extracts columns of genes from supplementary tables. Genes are given as human symbols even where the study used another organism, and not in the table's order.

Column: 2431617.f1.docx-0-Target_gene
Caption: Figure S1: characterization of AOA. 3β-Acetyloxy-oleanoic acid (AOA) 1H NMR (400 MHz, CDCl3) δ5.24 (t, J = 3.1 Hz, 1H, H-12), 4.52-4.41 (m, 1H, H-3), 2.79 (dd, J = 13.7, 4.0 Hz, 1H, H-18), 2.02 (s, 3H, CH3COO), 1.95 (td, J = 13.3, 3.7 Hz, 1H), 1.89 -1.82 (m, 2H), 1.80-1.66 (m, 2H), 1.66 -1.47 (m, 9H), 1.47-1.13 (m, 7H), 1.10 (s, 3H,CH3-29), 1.04 (d, J = 13.6 Hz, 2H), 0.91 (s, 3H, CH3-27), 0.90 (s, 3H,CH3-23), 0.88 (s, 3H,CH3-30), 0.84 (s, 3H,CH3-26), 0.82 (s, 3H,CH3-25), 0.71 (s, 3H, CH3-24); 13C NMR (100 MHz, CDCl3) δ 184.53(-COOH), 171.28(OCOCH3), 143.81 (C-13), 122.75 (C-12), 81.13(C-3), 55.47(C-5), 47.74(C-18), 46.74(C-17), 46.02(C-9), 41.72(C-14), 41.07 (C-20), 39.46 (C-4), 38.24 (C-1), 37.89(C-8), 37.18 (C-10), 33.97(C-22), 33.27 (C-7), 32.69(C-19), 32.63(C-29), 30.87 (C-21), 28.24(C-23), 27.86 (C-2), 26.11(C- 15), 23.78(C-16), 23.71(C-27), 23.58(C-30), 23.04 (C-11), 21.53 (OCOCH3), 18.36(C-4), 17.38(C-24), 16.86(C-26), 15.58(C-25). Examination of the 1H NMR spectrum revealed seven methyl group signals at δH 1.10 (s, 3H,CH3-29), 0.91 (s, 3H, CH3-27), 0.90 (s, 3H,CH3-23), 0.88 (s, 3H,CH3-30), 0.84 (s, 3H,CH3-26), 0.82 (s, 3H,CH3- 25), and 0.71 (s, 3H, CH3-24), which suggested that 1 belongs to a oleane-type triterpenoid. Resonances of the singlet methyl at δH 2.02, together with carbonyl carbons at δc 171.28, revealed acetate groups. The carbon signal at δC 184.53 is assigned to a carboxyl group (-COOH). NMR signals at δH5.24 (t, J = 3.1 Hz, 1H), δC143.81, and 122.75 belong to a double bond. Figure S2: the effects of AOA on Th1, TH2, and Treg cells. (a-e) Naive CD4+CD25− T cells were activated with anti-CD3 and CD28 under Th17 cell-polarizing conditions in the presence of AOA (0.625, 2.5, and 10 μM) or DMSO. Five days later, cells were collected to test the mRNA levels of the transcription factors and cytokines of IFN-γ, Tbx21, IL-4, IL-13, and Foxp3. The mRNA expression was quantified and normalized to GAPDH. The quantitative real-time PCR were repeated 3 times with consistent results. The results are shown as mean ± SEM; ∗p < 0.05 and ∗∗p < 0.01. Table S1: the sequences of primer pairs for real-time RT-PCR. GAPDH: glyceraldehyde-3-phosphate dehydrogenase; IL: interleukin; IFN-γ: interferon gamma. The relative mRNA expression was detected by real-time PCR normalized to mouse GAPDH. All primers were synthesized by Shanghai Generay Biotech Co. Ltd. The methods used in this study are described in Materials and Methods  Click here for additional data file
Genes (6): IL22, GAPDH, IL17F, IL4, IL17A, IL13
